Gene lists read by software from the paper's tables and supplementary files (Rummagene). Names were converted to human gene symbols, whatever the organism studied; row order is not kept.

Genes (463): ANAPC1, GRTP1, IQCB1, RNPEP, FRG2C, C5, CCBE1, PTPN14, SELL, RGPD2, TRIM74, EPHB6, HSPBAP1, AP1G2, RPS7, NANS, CREB3L3, SCN9A, CYFIP2, B4GALNT3, CUBN, PRKCB, VEPH1, TBC1D3F, IGFBP6, STXBP5L, RABL6, MUC19, OPLAH, LOC389831, SEC23IP, AMPD2, CYTL1, NHS, TBC1D3C, GTF2H2, RPL7A, NFRKB, NBPF1, IER5L, MYO16, ANKRD17, TEX261, DNAJB6, MAGI2, KCNJ12, FRG1, GRK7, ZNF507, POTEF, CACNA1B, SPATC1, USP9X, TIE1, CCZ1, TIMM23B, RMND5B, RUMY4, MUC5B, MUC6, DNAI3, RGPD1, CDC42BPB, TSPAN19, FCHO2, SEC11C, GOLGA8M, SLC68A1, BRCA2, COA7, SRSF6, TRIM73, DEAF1, SLC16A8, FAM90A10, OR11H12, VMA22, BEND3, POTED, TECTA, UBE3D, NCOA4, FAM90A7, TGM2, AKR1C2, EIF2S3, NBPF12, NBPF15, SCNM1, RHBDF2, GPC6, CRB3, NBPF11, SEMA6D, ACTN1, FCGR1A, AGO3, POLR2H, CFAP36, PTEN, NPIPA7, TRIO, OSGEPL1, PRELID3B, HERC3, ZNF611, IPO7, PTPRB, SURF1, ADAM22, POTEC, POTEG, SMG6, TMEM67, CNTNAP3, SPATA31C1, OSBPL8, USP40, SI, CD177, WNK1, TTN, FCGR3A, AQP7, THTPA, SPATA6, FOXP1, MICAL1, CCDC25, PANK4, KCNJ18, NPIPA8, OR10G9, BAGE3, GOLGA8G, TBCD, MED1, FAM153A, SMPD2, STON1-GTF2A1L, WDR3, ULK1, TELO2, TP53TG3, PLGLB2, CFAP20, HAPLN4, SDHC, TBC1D3, TNS2, PNPLA7, ZMYND12, SELENOS, BAGE5, KHNYN, LPCAT1, ENTREP2, ZNF346, ARC, RDH13, ADGRG7, RB1CC1, BAG3, LSS, MED12, MPP7, NBPF8, USP17L7, SOAT2, ANKRD53, GGA2, MYO5B, ADGRL1, TMEM128, HEATR5A, ZNF169, SLC18A2, TNFAIP8L2-SCNM1, HNRNPU, CNOT1, SPDYE8, TAF8, SAA1, ECEL1, SLC25A24, CBLN3, LRP1B, SLC12A6, RFPL3, OR1D4, DSC2, ALG8, DRC7, FAM185A, MAP2K3, PDE4DIP, MED12L, CYP4A22, MAEL, ECI2, CLHC1, DNAJC4, DEFB124, FBXO9, FRAS1, GOLGA6L10, TUBA3D, RASGRF1, KRT8, BAIAP2L2, STXBP3, HNRNPA1L2, KLC3, PCDHB9, DENND1C, GOLGA8K, ERCC2, PCED1A, DRD4, SREBF2, ZNF726, HACL1, TBC1D3H, NBPF9, PKDREJ, AMOTL2, OR9G4, CPNE2, CDC27, GOLGA8F, SYNJ2, USP18, DEFB104B, ATP5MC3, GALNT9, CACNA1E, H2BC18, PPIL6, SIRT6, CCDC22, MED22, MBNL2, STK16, USP17L4, GJA8, VEGFB, BCAS3, IMP4, LHCGR, MBD3L5, IQCJ, ENTPD4, LILRB1, ZNF639, P2RY12, ARHGEF6, HERC2, HTRA1, SPAG11A, NR5A1, SOX6, CASP3, ADAMTS2, LGI1, USP17L2, PLAC1, CNGA1, NUDT22, SELENOI, PRKAA1, COL3A1, CEP152, CBFA2T2, SORCS3, MYO5A, ATG10, MUC12, TRIM14, DUX4, TRNAU1AP, CBFA2T3, KIR2DS4, KDM1A, PDE1A, CYP11B1, KMT5C, IRAK4, ZC3HC1, BCR, GLIS3, ALDH1A1, GSDMB, NPIPB3, FBXW10, COPS3, KRTAP5-3, GNMT, CYP2A13, HIC1, GGT1, GFI1, POTEE, LRRC37B, RAD51, TUBA4B, SV2C, DPF1, NHLRC3, THPO, NBPF20, TOPBP1, IQCJ-SCHIP1, DNAL1, PKD1, ZFPM1, MYLK2, HACD2, LAMA4, SEC22B, OR10A7, NBAS, CNTNAP4, LRIG3, DVL1, BRD7, EMC4, TMOD4, RRBP1, KRTAP5-10, IGSF5, DEFB104A, TNKS, CACNA1F, MEGF6, OR1D5, PDXDC1, CYP4F3, ASAP2, MLF1, CEP112, ITGAM, STK38, TBPL1, GOLGA8R, MAP3K19, BAGE4, ANKRD36B, ELF3, NPIPB5, SLC35D1, MGST2, INTS4, BCKDHB, EFR3B, AP2A2, RPS6KB1, BCL11B, CACNA1S, ABHD17A, NCAM1, IBTK, NHP2, ACER3, FBN1, NBN, CD83, COL1A2, PRIMPOL, NOMO3, ZMPSTE24, COPG2, YLPM1, MYLIP, ANKRD36, NEB, KHSRP, BMP8A, SLFN14, DHX40, ADCY7, ACSM2A, BAGE, GOLGA6A, EVPL, MZT2A, ARHGAP32, UGCG, CABLES1, CEP170, FSD1, PDGFB, PLEC, CFH, PTX3, HUWE1, TP53TG3B, CD244, SERPINB3, VCX3B, CCDC146, CEP85L, AANAT, TCEAL3, PPCS, PHPT1, CAPN8, ROBO2, KMT2C, NBPF10, CYP11B2, CSF2RB, TUBA4A, UNC93B1, DNA2, VPS8, CCT2, PCDHB10, PRKCI, ACSL1, CDK3, SF3B1, HIPK2, NBPF14, ABHD2, BCL2L11, FAM171A2, RETNLB, PROSER1, EIF2B5, PLXNA2, SERPINE1, RUMY3, COLEC11, GRN, CLEC18B, MACF1, CDH18, CFL2, NOMO2, EYA4, POTEI, MYEF2, DDX11, PKP4, MUC2, NSL1, TM6SF2, OR10G8, NR2F1, HMGXB4, PLGLB1, BRINP3, ZNF682, VPS16, ARMS2, WASHC2C, ZNG1B, TP53TG3C, MSLN, TNFRSF8, SHC4, PLOD2, OR51A7
Column: oncotarget-08-76241-s003.xlsx-Human-Unnamed_0
Caption: complex pattern of somatic mutations. Complete list of mutated genes can be found in **Supplementary Table 3**

Genes (524): DMXL2, HLTF, PLSCR5, POLR3B, TTC3, CA10, LCP1, PCDHGC4, SLC35H1, NRDC, CCDC91, TFR2, TLE1, PPARGC1B, FANCC, RBMX, CRYM, CHRM5, JAK1, OTUD7B, GNPTG, DOCK11, SCCPDH, PI4KA, GYG1, ACADL, DNAH8, COL27A1, CCDC50, ANKRD17, S100A5, FSTL5, WDSUB1, COLGALT2, STXBP5L, MYOM1, EPC2, LOXHD1, GFRA1, MYH13, NUDT8, ACO2, TRPT1, KCNH2, GPM6B, TIGD3, AVPR1A, SHANK2, CAPN6, PNMA8A, GMPS, PCLO, PHF23, ZRANB1, COL1A2, CSMD1, ABAT, MYH14, PLRG1, LPXN, ACACA, PHF21B, MYH4, CAPN1, CGNL1, HOOK1, STAG1, SBF2, OR4K13, F5, SRBD1, AARS1, MSH4, ADAM22, ERBB4, GPR83, EPM2A, CRYGB, PXK, KIF12, PGRMC1, SLC67A1, CTNNA3, UTRN, BCLAF1, HIPK3, TTLL11, EPHB2, EPHB1, COX10, KLHL27, TPM1, SAP30, GABARAP, ZNF451, PHKA1, URB2, HSPA9, SYNE1, H1-1, TAGLN, DGKE, PRRX1, SNX9, H2AC17, DUSP15, PLEKHB2, PRR5L, MYO3A, TMTC3, DOK7, ZNF71, ABCB7, RNF123, NPR2, WNK1, SDK2, TEX10, DOP1B, MTCH1, STARD10, TAS1R2, ZNF687, KDM4A, NLRC3, HCFC1, SNRPC, AP2A2, ZNF8, DNAH6, NFX1, PUM3, RP9, HNRNPUL1, ABCG2, PEX5, MCM7, ARID4B, SACK1A, APBB2, CTTNBP2, HJV, LDLRAD3, ANK1, GPN2, USP5, SRA1, ATP2C2, LIPK, CERKL, SBNO1, GCN1, ATG16L2, LBP, CSK, PSTPIP1, NF1, GHITM, JOSD1, COPS3, CPNE8, DNASE1L1, KDM2B, PIK3C2G, ACSS2, TOPAZ1, ATP2B3, ZFYVE27, AKR1A1, CPNE1, DHDDS, OGT, CDC42BPA, MYH11, HMGN2, CSMD3, STOX2, ASPHD2, LRP1B, KANSL2, TMEM132C, ACADVL, CACNA1S, OTOL1, TPK1, VAX1, TPI1, RALGPS1, KRT1, BNIP2, TCERG1L, LRP4, CNTNAP5, KRT5, USH2A, TMEM108, SPTBN4, ACAP2, DPY19L2, LRP2, UBA1, GRIP1, RPL4, NF2, GLRA3, HBEGF, KRT71, UNKL, RPS6KA3, SPCS3, LARP1B, ARHGEF38, PPP1R8, CACNA2D2, RYR2, WBP11, ELP4, EXOC5, BRWD3, SMIM23, ITPR2, DPY30, MYLK, DSP, DDR2, PXDNL, FKBP9, H3-5, ASNS, SPAG4, UNC80, PDF, CHD9, CSRP3, ZMYND8, MYO7A, PGM2, CARD11, NELL1, IQCJ, PPP1R12C, GTPBP1, TNNT2, PKD2L2, LSAMP, ILDR2, CDKL5, ORC1, COQ5, CLIC4, DPP9, TRPM3, KCNMB1, ESRRB, CHMP7, LEMD3, ST7L, LRRTM4, TTLL2, RCC1L, CTIF, NT5C3B, FBP2, FBN2, MALT1, SCRN3, AAMP, ACKR5, WDR12, STRN4, CDKL4, SOX10, PCSK7, DGKI, SNX6, STAT3, GRIA2, ST6GALNAC1, GRID2IP, USP34, LSR, EML5, ICE2, ADAM18, ARMC3, SLC18A1, MIS18BP1, CCDC38, LCTL, PNISR, ZC2HC1B, MTFMT, TCP11L1, ZFC3H1, PRPF6, NTN4, UNC5CL, ENPP1, RNF180, ATIC, RAI14, ZSCAN18, PLCB3, UNC93A, DVL2, SLK, MOXD1, SCYL1, CCDC63, GPBAR1, RAD52, SYNPR, FLT1, UBL7, ZNF775, CRYBA4, DDOST, COL4A3, IBTK, KIF17, HNRNPA3, NUP153, NPR1, KLHDC10, COPS6, SPOCK2, FER1L5, PRDM6, DIAPH1, SRI, JAZF1, CACNA1D, PARP8, ANTXR2, NPHP1, OXSR1, TBX10, C8A, ANKFN1, HERPUD2, RASAL3, RPSA, SIRT5, HELZ2, PRDM15, LAMA2, ZNHIT2, KREMEN1, ABCA12, ZNF22, IKBKG, MACF1, VPS13C, SIDT2, NOTCH4, IFT38, GSS, TCFL5, FANCB, SRRM4, FAM184A, ODF2, NPRL3, NEO1, ARK2C, TFAP2B, RIMS2, KRT9, DNAJB6, CAT, MDGA2, H3-7, SMG7, GKAP1, DNAJC1, HIPK1, LRRC4C, BTRC, TRABD2A, SAMD9L, PCCB, TM7SF2, EMC1, CELSR2, SLC17A2, BAZ1A, ANAPC4, NFASC, ABCC12, ITGB1BP2, EGFLAM, SPSB2, OSBPL3, TSPEAR, CAPZA1, NSMAF, RPUSD3, BANK1, STK35, CLDN11, PPIL1, ISOC1, SH3RF3, AKNA, TFCP2, EIF4EBP3, SH3TC2, ZNF621, THOC2, PTPRD, SPATA2, COL28A1, CACNA2D1, SCN2A, ABCG4, SDK1, VPS51, ZNF668, NTRK2, CDCA2, MAST3, COL22A1, SAA1, RELN, EIF4G1, OSGIN2, USH1G, HTR1A, KLF5, PNKD, KDM2A, UBE2E1, LDB1, OCA2, TUBA1C, RIMBP2, ARHGEF10L, CDC20B, GPR155, PPFIA1, MITF, ZCCHC8, B4GALNT1, MIER3, CNTN2, UROS, CIAPIN1, SSH1, SGO2, STAT6, STPG2, PDGFRA, PLCH1, RAB7A, PRKD1, IFT25, PLCG2, PPP2R2C, PUM1, NECAB1, NAALAD2, PPP1R17, DNAH3, INTS13, RRP12, USF2, AKIRIN2, DXO, PLEKHG4, PAPOLA, PTPRU, TTN, ROBO3, HELLS, STAG2, ZNF140, ATP6V0A2, ADAM10, NCKAP1, SIPA1, PAPPA2, DMD, HNF4G, MICAL2, BOD1L1, SIDT1, DMGDH, PGAM4, IFT56, PPP3CB, ADAMTS17, GRIN2B, PSMA8, KRIT1, DOCK2, MAP3K2, WIF1, CLTCL1, TSLIG3B, ADAMTS5, LAMP2, SNX29, SNAPC5, VWF, VPS13D, LPCAT2, AQP3, FIBCD1, SLC25A38, ATP6V1B1, ZNF827, SSR1, TRRAP, DGAT2L6, MYL2, ELMO1, ZWILCH, NPLOC4, SYTL4, METAP2, SLC1A7, ATP6V0E2, FAM186A, MAP4K4
Column: oncotarget-08-76241-s003.xlsx-Canine-Unnamed_0
Caption: complex pattern of somatic mutations. Complete list of mutated genes can be found in **Supplementary Table 3**

Genes (594): KIF1B, NECTIN4, H2AC6, DYRK4, ADAMTS19, PTPRZ1, KDM5A, PCM1, BEND5, NOB1, ASIC2, HSPG2, DENND4C, FAM114A1, CYP46A1, NDUFAF1, ARHGEF40, PCDHGC3, PTPRT, GTSE1, ATRN, GAK, ACSS1, FOXP1, KCNQ3, ADCY2, SCAPER, WDR27, PCDHGA3, FER, CTSK, UBR4, MAGI1, NDST1, ANGPT1, FBXO38, IPO11, DPYD, GMEB1, DST, SLC1A4, HINT2, NTSR2, TSEN34, ATF6, ARB2A, BAG1, SFXN2, SYT7, FLNA, NDUFS1, TLL2, TMPRSS4, ARPC1B, PSMD4, CCDC171, GRID1, NPNT, KDELR1, CHL1, CTNNB1, ARID4B, FAM168B, GAREM1, TCAF1, DEDD, PCDHGB5, SRSF7, DAO, MCRIP1, EIF2AK4, PCDHB8, TSG101, RADIL, SMO, PCDHGA8, MROH2A, MED12L, CTSS, DNLZ, EIF4EBP1, PSMC5, MAST4, RELN, PCBP2, TCF3, SERPINE2, SEMA3B, SP2, ASNS, UNC5B, ISL2, NAA35, DNAAF11, SLC6A11, PYM1, CTNND1, PLS1, NEB, ACTN3, ZFPM1, DESI1, TPR, PGM2, LONRF3, GMDS, EIF4ENIF1, RFX7, ANKRD29, PCDHB5, EXOC4, FZD3, TIMP2, DIO2, DENR, AGO1, NFKB2, SLC40A1, ITGA11, ASIC4, KMT2A, RAB15, CLGN, PPP1R12B, MACF1, SPECC1, ANKRD11, MAP4, CDH13, ITGA1, CSMD3, ANP32B, RASA1, EOGT, APOA2, THOC5, SMARCA5, DPYSL4, VWCE, PKHD1, PNLIPRP2, RIT2, PKP1, LINGO4, GRAMD4, WWP2, SEL1L, CRYBG2, PDE4D, TNFRSF8, TAF2, CLEC18A, AGK, TBC1D22A, GPRC5B, OTOG, ABCE1, SCHIP1, RNF144A, SYP, ABCC4, AVP, TFB1M, DNAH17, RIMS2, ABCC2, H2AC15, NPAS2, PCDHGB7, NCAPG2, VMA22, PCDHGB4, STPG2, IMP4, RFC5, SKIC3, MAP3K12, TMEM87A, SULF1, NPR1, TRPC1, MYO15A, CTNND2, FCHSD1, NEDD4L, SIK3, TMEM120A, HPRT1, RGL1, KHDRBS1, MAML3, WSB2, MOB3A, TNNI3K, EPS15, EPM2A, SEC22A, CWF19L1, NKAIN2, ETF1, HHEX, TSLIG3A, PCDHGB6, ELF4, MCOLN1, SFI1, GLI3, SEMA3A, STOML3, INSR, MLLT3, GIGYF1, DGCR2, PRR9, RAD54B, CARD9, MAGI2, ACYP2, PCDHGA2, LOXHD1, SLC8A1, FAM221B, MYH7B, ANTXRL, FGF12, HOXA11, ZPBP, RGS7, NOTCH3, KRTCAP2, ATOSA, NFRKB, DNAJC13, ACTN2, ITGA7, OSBPL9, ANO4, PTPRD, PCOLCE2, SF3B4, TRAPPC9, LNPEP, CDKN2A, PCBP3, CNOT1, TACC1, SBK1, CSTF2, PCDHGC5, KIT, BNC2, TMTC3, RPS9, NTRK2, DRG1, ITGA8, ST8SIA5, DNM1L, MAP4K1, SLC4A4, ZDHHC13, PRKG1, MLST8, DYNC1H1, FHIP1A, SEMA5B, RSAD1, DCAF10, HSPD1, ZSWIM3, STK36, PFKFB1, TRAPPC8, HSP90AA1, WBP1L, KRT16, UNC79, CNTN3, ATG10, PCF11, IQCH, STAB2, DLC1, DNER, APPL1, ABLIM2, PTPRF, PRKN, ASTN1, ATXN7L1, GCGR, PLXNB1, GEN1, ZFP36L2, RPTN, KCNC4, CFAP221, SNX9, PCDHGA5, BARX2, TSPEAR, ELAVL4, CTTNBP2, AGBL4, DMRTA2, SNF8, EMILIN2, MYO3A, UBE2Z, PCDHGA11, KRT4, ROCK1, PCDHGA4, SYNE1, FER1L5, BSN, YY1, SPATA25, SLC28A3, PRRC2C, DUOX1, MID1, MAP3K1, NALCN, EVI5L, TMEM198, TTC7A, H2BC15, SLC44A2, MARK4, PCDHGA1, WDTC1, GPR35, DHX9, HID1, SYK, HK2, CTDSP1, NDUFS2, CRABP2, MAP3K9, RAC1, H1-5, TNR, TM9SF3, MYO3B, STRN, SYTL4, UBE2K, KCNJ10, NFKBIA, UNC13A, RYR1, FHOD3, CIAO3, CABIN1, CPNE2, DCAF4, UBE2R2, PDCD11, FOSB, H3C11, IL1RAPL1, SYTL3, SON, CNTROB, ITGAE, ZBTB11, ENTPD7, EML5, GYG1, CHMP5, YTHDC2, PGGT1B, STK40, GAS2L3, GPALPP1, ANKMY1, TNPO2, NIPSNAP2, AKAP8, TTN, RPS20, ATRNL1, DOCK10, DROSHA, COL7A1, BANP, TREH, TOM1L2, SACK1A, PPP2R5A, RPA1, PGP, BRICD5, LAMP3, CFAP58, SV2C, HCN4, PCDHGA12, HYCC2, AKAP8L, TIMELESS, GRHPR, OBSCN, VPS45, GLDC, ITGA2, POR, KCNAB2, CHUK, USP20, TNKS2, DLL4, DSCAML1, BAP1, PCDHGA6, GPSM1, PSD, CAPN8, DTNB, TTBK2, RPE65, MAGI3, PMFBP1, HNRNPUL2, SFXN3, H4C12, HGSNAT, PCDHGA10, CPNE8, SOD2, FKBP14, CACNA1S, CIC, ADCY9, TIAM2, CACNA1E, COL4A1, ANO10, ALDOA, ITLN1, DAGLB, DAAM1, TRIM58, TRIM46, PITX1, TMEM132E, FEZ1, TRMT11, MCCC1, PCDHGA7, ABCB9, UBAP2, CYP26B1, GNB2, DUOX2, PERP, SUSD5, CCDC112, KDM1A, PRKCB, ERCC4, TBC1D4, MMRN2, LIN9, UBE3C, ALPK1, SLC13A4, USP36, SND1, PPIL4, GRAMD1B, FGF18, MRPL15, DNAJA1, BZW2, WIPF2, PHF7, C2CD2L, RAC2, MAP3K15, NDC1, TAB3, LRP8, SMC1A, GPR156, HSPBP1, HNRNPUL1, NLK, DLST, MBP, PCNX2, RORC, VEGFA, PCDHGA9, NFIA, ERBIN, FBXO40, PTK2B, THNSL2, MYRIP, IGSF10, ARHGEF10L, RPL24, GFOD2, GPX1, OXT, SMARCA4, SMU1, TRMU, SMAD1, WDR13, ZSWIM1, HOXA10, ZNF106, TAF4B, FAM193A, OTOP3, PCLO, THADA, MYO5B, FAM20B, LTBP1, SMOC1, PRND, ITK, F8, FTSJ3, LAMA2, SNX29, PCDHB9, PCDHGB2, CNGB3, EYA4, IGSF9B, HAUS5, APBA2, GTF3A, COP1, ADAMTS16, STRBP, PPP4R4, MSH3, NRSN1, OSBP2, SCAMP1, DDX42, MFSD8, SIDT2, RHOA, ADCY5, TRO, PCDHGB1, BTBD9, GABRA2, FAF1, ITFG2, GSE1, SS18, RNF38, PHKA1, COL1A2, MTMR11, USO1, PARP8, MTOR, SPON1, COL12A1, TXNDC12, ADAMTS8, GABRG2, ZBTB18, KIF1A, GBF1, DNAH2, PCDHGC4, CHPF, TNIK, FBXO11, MYO9A, FGF13, ILDR2, LARS1, HECTD2, MTIF3, SNTG1, PPP5C, FCER1G, CACNA1B, PBX1, CD36, HJURP, MARK3
Column: oncotarget-08-76241-s003.xlsx-Mouse-Unnamed_0
Caption: complex pattern of somatic mutations. Complete list of mutated genes can be found in **Supplementary Table 3**

Paper: PMC5652702
